Gene lists read by software from the paper's tables and supplementary files (Rummagene). Names were converted to human gene symbols, whatever the organism studied; row order is not kept.

Genes (216): ABCA9, ABCC5, ACOX1, ACP2, ACSL5, ACTR2, ADA2, ADAM8, AGPAT3, AGTPBP1, AHCTF1, AMBRA1, ANP32A, APMAP, APOBEC3F, APOL3, ARFGAP3, ARHGAP15, ARL3, ASPH, ATAD2, ATF6, BAIAP3, BAK1, BCORL1, BLVRA, BRCA2, BRD7, BST2, BTN3A1, BTN3A2, C1QTNF4, C2CD3, C6orf132, CA4, CAB39, CANT1, CAPN2, CBR1, CCDC146, CD2AP, CDC123, CDC42BPB, CEBPZOS, CEMIP2, CIMAP1B, CKAP2, CMKLR1, CMTR1, CNDP2, CUL1, CXCL10, CYB5A, CYSLTR1, DEK, DGAT2, DHRS7, DNAJC25-GNG10, DRAP1, DUSP6, EBLN2, EPB41L3, ERAP1, ETV7, FAM111A, FBXL3, FBXO38, FGD2, FGL2, FNIP1, FRAT1, FRAT2, GALNT14, GALNT6, GBP1, GBP3, GBP4, GBP5, GBP7, GGT5, GNA13, GOLGA7, GOLM2, GPD2, GRAMD1B, HAPSTR1, HDX, HERPUD2, HEXA, HLA-A, HLA-F, HS2ST1, HSH2D, IDS, IFIH1, IFRD1, IL1R1, IL4R, IMPDH1, INSC, INSYN2B, IPMK, ISG15, KCNH3, KIAA0825, KLHL2, KREMEN1, LAP3, LGALS9, LGALS9B, MAEA, MAN1A1, MAPK1, MIA3, MICA, MPEG1, MT1A, MT1E, MT1F, MT1G, MT1H, MT1M, MT1X, MT2A, MYCBP2, NAPA, NEK6, NOD1, NPEPPS, OAS1, OR10J5, OR52K2, OSBPL8, PABIR3, PACC1, PARP12, PCNX1, PDZD8, PGM2, PHLPP1, PLEKHO1, PML, PPP1R12A, PPP3CA, PSMB9, PYGL, RAB36, RAB8A, RFX2, RIPK2, RNF114, RPS6KA1, RPS6KA3, RPS6KA6, RTCB, RTP4, S1PR4, SAMD9L, SAMHD1, SCIMP, SERPINB9, SERPING1, SHFL, SIL1, SLC27A3, SLC37A3, SLC38A12, SLC49A4, SLC9D1, SNTB1, SNX18, SOS2, SP140, SRC, SRGAP2, SRGAP2C, SSB, ST3GAL5, STAC3, STAT2, STAT5B, STX17, SULT1B1, SUMF1, SYCP2, TAP2, TAS2R40, TBL1X, TFDP3, THBD, THOC5, TLR6, TLR7, TM6SF1, TMEM62, TRIM14, TRIM38, TRPM6, TSR2, TTC7A, UBE2L6, USPL1, UTRN, VAPA, VNN1, VPS8, VSTM4, WAPL, WARS1, WDFY1, ZBP1, ZDHHC18, ZFYVE26, ZKSCAN7, ZNF254, ZNF839
Column: spectrum.02831-23-s0003.xlsx-Common_genes_232-Table_S1_Differentially_expressed_genes_in_patients_with_bacterial_etiology_compared_to_patients_with_viral_and_SARS-CoV-2_etiology

Paper: PMC11448388
